Paper: PMC5066000
Gene lists read by software from the paper's tables and supplementary files (Rummagene). Names were converted to human gene symbols, whatever the organism studied; row order is not kept.

Column: BMRI2016-1845638.nxml--Symbol
Caption: prediabetes patients, whereas three genes with a higher expression in prediabetes patients were observed (**Table 3**)  Direct comparison of gene expression levels between groups 1 and 2ADAM17ALOX5APOEEDN2EDNRAFGF1FLT1FN1IL11IL1BIL3MMP2MMP9NOS3PECAM1PLAUPTGISSELLTHBDTYMP
Genes (73): ACE, ADAM17, AGT, ALOX5, ANGPT1, ANXA5, APOE, BAX, BCL2, BCL2L1, CALCA, CASP1, CASP3, CCL2, CCL5, CDH5, CFLAR, COL18A1, CX3CL1, EDN1, EDN2, EDNRA, ENG, F2R, F3, FAS, FASLG, FGF1, FLT1, FN1, ICAM1, IL11, IL1B, IL3, IL6, IL7, ITGA5, ITGAV, ITGB1, ITGB3, KDR, KIT, MMP1, MMP2, MMP9, NOS3, PECAM1, PF4, PGF, PLAT, PLAU, PLG, PROCR, PTGIS, PTGS2, PTK2, SELE, SELL, SELPLG, SERPINE1, SOD1, SPHK1, TEK, TFPI, TGFB1, THBD, THBS1, TIMP1, TNF, TNFSF10, TYMP, VEGFA, VWF

Column: BMRI2016-1845638.nxml--Gene
Genes (20): ADAM17, ALOX5, APOE, EDN2, EDNRA, FGF1, FLT1, FN1, IL11, IL1B, IL3, MMP2, MMP9, NOS3, PECAM1, PLAU, PTGIS, SELL, THBD, TYMP
